Source: Rummagene, which extracts columns of genes from supplementary tables. Genes are given as human symbols even where the study used another organism, and not in the table's order.

Genes (107): ADAMTS1, AIP, AKR1A1, AKT1, AKT3, AMIGO2, APP, B2M, BGN, BPI, C1R, CA7, CAMK2B, CAMK2D, CCL13, CCL2, CCL5, CCNA2, CD55, CDK2, CFH, CHEK2, CHST15, CNTN1, COLEC11, CST3, DKK1, DKK4, EFEMP1, EFNA2, EIF4EBP2, ENTPD5, EPHA3, EPHB2, ERBB3, FGF6, FGFR1, FN1, GFRA1, GNS, GPNMB, GREM1, GRN, GSN, H1-2, H2AZ1, HAT1, HMGB1, HSPB1, IFNL1, IGFBP2, IGFBP6, IL17D, IL6ST, INSR, KIF23, KIR2DL4, LAMA1, LAMB1, LAMC1, LBP, LCN2, LGALS8, LRIG3, LTA, MAPKAPK3, MCL1, MET, MFGE8, MICA, MICB, NAGK, NRG1, NRP1, NTN4, OAS1, PARK7, PCSK9, PGLYRP1, PIK3CA, PIK3R1, PLAUR, PLXNB2, PPID, PRKCG, RELT, RNASEH1, RPS6KA3, RSPO2, RTN4R, SERPINE1, SERPINE2, SFRP1, SLITRK5, SMAD2, SNX4, STAT3, STAT6, STC1, TGFBI, TIMP2, TNFRSF1A, TNFRSF21, TOP1, TYMS, UNC5D, VSIR
Column: viruses-16-00129.nxml-Table_2-Type_s

Paper: PMC10819074
